Paper: PMC7453026
Gene lists read by software from the paper's tables and supplementary files (Rummagene). Names were converted to human gene symbols, whatever the organism studied; row order is not kept.

Column: 41419_2020_2900_MOESM12_ESM.docx-0-Antibody
Caption: Supplementary Tables
Genes (9): BCL2 BMP4 GAPDH ICAM1 MMP2 MMP7 MMP9 PGAM1 VCAM1
